Paper: PMC7968361
Gene lists read by software from the paper's tables and supplementary files (Rummagene). Names were converted to human gene symbols, whatever the organism studied; row order is not kept.

Column: 12934_2021_1560_MOESM2_ESM.doc-3-KO_name
Caption: common DEGs. The functional descriptions of the COG types are shown in Additional file **2**  Additional file 2: Table S1. The names and regulation of 86 DEGs in GO enrichment analysis. Table S2. The names and regulation of 168 DEGs in KEGG enrichment analysis. Table S3. The information of COG. Table S4. The accession IDs and KO names of corresponding protein. Table S5. Differential alternative splicing events in CK_VS_MIC. Table S6. Differential alternative splicing events in CK_VS_8MIC. Table S7. Differentially expressed proteins and significant differentially expressed proteins in CK_VS_MIC and CK_VS_8MIC. Table S8. The information of differentially expressed genes by 11 TFs controlled in CK_VS_MIC. Table S9. The information of differentially expressed genes by 13 TFs controlled in CK_VS_8MIC. Table S10. The common TFs and its controlled common genes between CK_VS_MIC and CK_VS_8MIC. Table S11. The information of the differentially expressed 3 TFs. Table S12. Gene and primers used in RT-qPCR validation. Table S13. GO functional annotation of 4 DEGs. Table S14. Detailed interactions of myriocin-NFYA/RIOK2
Genes (8): EIF6, IMP4, MPHOSPH10, EMG1, RIOK2, HEATR1, NOP58, NAT10
